Gene lists read by software from the paper's tables and supplementary files (Rummagene). Names were converted to human gene symbols, whatever the organism studied; row order is not kept.

Genes (173): ABCB1, ABCC2, ACKR3, AIF1L, AK5, AKR1B10, ALOX5AP, ANKRD1, ANXA3, ARHGAP42, ARSB, ASPM, ATP6V0A4, ATP8B4, B3GALT5, BACH2, BCL6, CADM1, CAMK4, CCBE1, CCN2, CCN5, CDA, CDC25A, CDCP1, CDH6, CDK14, CENPF, CFAP263, CHST15, CLDN1, COL13A1, COL15A1, COL8A1, COX11, CRISPLD2, CRYM, CXCL6, CYP3A5, DBP, DCLK1, DHRS9, DIO1, DKK1, DNAJC6, ENC1, ENO2, ETV1, EXT1, F2, F2RL2, FAM111B, FBXO32, FGFR2, FGG, FILIP1L, FOLR1, FRMD4A, GATA3, GDF15, GEN1, GFRA1, GPR137C, GUCA1C, HAS2, HDAC9, HMGA2, HMOX1, HS2ST1, HS3ST1, IFITM1, IL18, IL1R2, IL6ST, ITGB5, JAG1, KBTBD8, KCNJ2, KCTD4, KY, LACTB2, LAMA4, LRCH3, LTBP2, LTN1, LYPD1, MAF, MAMDC2, MAP2, MAP2K5, MAP3K5, MAP7D2, MBL2, MEGF10, MEST, MMP1, MMP24, MPHOSPH6, MSC, NDRG1, NEBL, NEXN, NID2, NPNT, NR0B1, NR1H4, NRK, NRP2, NTNG1, NXN, OLFML2B, OLFML3, PDE1C, PKHD1, PKP2, PNISR, PODXL, PORCN, PPFIBP1, PRMT2, PRXL2B, PSME4, PTGFR, RASSF10, RHOB, ROR1, RRAD, S100A4, SCG5, SEC14L1, SERPINA1, SERPINB7, SHISA9, SLC26A2, SLC2A2, SLC40A1, SLC7A7, SLC8A1, SLCO4A1, SOX9, STMN3, SUCNR1, SULT1C2, SYNE1, SYNJ2, SYT14, SYTL3, TACSTD2, TGFB2, THBS1, TK2, TLR1, TLR3, TMC5, TMCC3, TMEM130, TMEM87A, TNC, TNFRSF11A, TNNT1, TOR1AIP2, TSPAN13, TTC39A, TXNIP, UGGT2, VSTM4, ZBTB20, ZDHHC21, ZNF107, ZNF326, ZNF567, ZNF678, ZPLD1
Column: ppat.1005878.s003.xlsx-WT_infection_regulated-Gene_Symbol
Caption: biological replicates of mock-, WT, and LANA KO KSHV-infected SLK cells, respectively. Also see **S3 Table**  Differential cellular gene expression upon KSHV infection.(XLSX)  Click here for additional data file

Genes (490): ABCB1, ABCB6, ABCC2, ACOT11, ADAM10, ADCYAP1, ADTRP, AGA, AGFG1, AGPAT5, AHDC1, AIF1L, AK5, AKR1B10, ALDH1A1, ALG10, ALOX5AP, ANO1, ANXA3, AOX1, APCDD1L, AQP4, ARHGAP18, ARHGAP42, ARHGEF12, ARHGEF26, ARSB, ASNS, ASPM, ATAD2, ATF3, ATP13A3, ATP2B1, ATP6V0A4, ATP8B4, ATRNL1, ATRX, B3GALT5, BAIAP2L2, BCAS3, BICD1, BOD1L1, BORCS5, BRCA2, BTG2, BTN3A3, BUB1, C11orf96, C4orf46, C5orf24, CA12, CADM1, CALY, CAMK4, CAND1, CAPS2, CASK, CBLN2, CCBE1, CCDC127, CCDC18, CCN2, CCN5, CCNE2, CD7, CDA, CDC25A, CDCA2, CDCA7, CDCP1, CDK14, CDK6, CDKN1A, CEL, CENPF, CEP290, CEP83, CFI, CHST15, CHST9, CLCN5, CLDN1, CLDN2, CLIP1, CNR1, COL15A1, COL1A1, COL8A1, COX7B, CPA4, CPAP, CREBZF, CSMD2, CXCL6, CXCL8, CYCS, CYP1B1, CYP2R1, CYP3A5, DAB2IP, DACT1, DBP, DCDC2, DCLK1, DDX17, DENND1B, DENND4A, DEPDC1, DEPDC1B, DHX9, DIAPH3, DIO1, DKK1, DKK3, DMD, DMRT2, DNAJC22, DNAJC3, DNAJC6, DOCK11, DPH6, DPY19L2, DYNC2LI1, DZIP3, E2F8, ECM1, ECSCR, ECT2, EFCAB14, EFHB, EFNB2, EGFR, ENC1, ENO2, ENY2, EPRS1, ERAP1, ERFE, ESCO1, ESCO2, ETFB, EXOSC1, EXT1, F2, F2RL2, FAM111B, FAM149A, FAM20C, FANCB, FAXC, FBXO32, FGFR4, FILIP1L, FNBP4, FOLR1, FRAS1, FRMD4A, G3BP1, GADD45A, GAREM1, GAS2, GAS2L3, GEN1, GFRA1, GJB2, GLUD2, GPM6B, GPR137C, GPR37, GPR87, GUCA1C, GXYLT1, HACD2, HAS2, HBE1, HEATR1, HECTD1, HELLS, HES1, HIP1, HMGA2, HMOX1, HNRNPH1, HPSE, HS2ST1, HS3ST1, HSP90B1, HTR2B, ID3, IER5, IFI6, IGF2BP3, IKZF2, IL1R2, IL6ST, IL7R, INPP5D, INSC, IQGAP1, IRAK1BP1, ITGB3, ITGB5, ITGB8, ITPRID2, ITSN1, KANSL1L, KBTBD7, KCNJ2, KCNK2, KCNK3, KCNT2, KCTD12, KCTD4, KIF23, KLHDC7A, KLHL4, KMT2A, KNL1, KY, LACTB2, LAMA4, LCN2, LGALS3, LIFR, LIMCH1, LMCD1, LPAR6, LPIN1, LRCH3, LRRC58, LSM11, LSM5, LTBP2, LTN1, LYPD1, MAF, MAMDC2, MAP3K1, MAP3K5, MAP7D2, MARCHF3, MARCHF4, MBL2, MBNL2, MBTD1, MC4R, MCM6, MDM2, MEGF10, MEST, MET, METTL15, MID1, MIS18BP1, MME, MMP1, MMP7, MOB1A, MSC, MSR1, MYH7B, NAA16, NDUFS1, NEDD1, NEDD9, NEFL, NEIL3, NFAT5, NID2, NIPBL, NMU, NPNT, NR0B1, NR1D2, NR1H4, NR2F2, NRK, NRP2, NT5E, NTNG1, NUDT12, NUP58, NXN, OLFML2B, OLFML3, OSBPL8, PCDHB14, PCDHB16, PDE1C, PDGFD, PDZD2, PEG10, PELI1, PGCKA1, PHLDA1, PIK3CB, PINK1, PKHD1, PKP2, PKP4, PLEKHA2, PLPP3, PNISR, PODXL, POGLUT2, POLQ, PORCN, PPARGC1A, PPFIBP1, PPP1R3C, PPP1R9A, PRELID2, PRMT2, PRXL2B, PSMA5, PSME4, PSTK, PTAR1, PTGES, PTGS2, PTPRD, PTPRO, PXDNL, RAB18, RABAC1, RANBP9, RASA3, RASGRP1, RBAK, RDX, REL, RELN, RESF1, RGS5, RHEB, RHOB, RNF32, ROR1, RPS6KA5, RRAD, RSRC1, RTKN2, RYBP, S100A4, SATB1, SCAF4, SCAI, SCG5, SCML1, SCYL2, SEC14L1, SEC22C, SECISBP2L, SEMA3C, SERINC2, SERPINA1, SERPINB7, SETBP1, SETD5, SF3B1, SFRP1, SFRP4, SFXN1, SGO1, SHANK3, SIKE1, SIPA1L1, SIPA1L2, SKIC3, SLAIN1, SLAIN2, SLC16A7, SLC35A5, SLC35D3, SLC35F3, SLC38A1, SLC38A4, SLC40A1, SLC6A6, SLC8A1, SLCO4A1, SLCO4C1, SLFN13, SMAD4, SMC4, SMC5, SMCHD1, SMURF2, SOX6, SOX9, SPINK1, SPPL2A, SRPX, SRY, ST14, STMN3, STXBP3, STXBP6, SUCNR1, SUGCT, SULT1C2, SUPT16H, SUV39H2, SVIP, SYNE1, SYNJ2, SYTL2, TAF15, TBC1D2, TBX1, TEX15, TFAP2A, TGFB2, THAP2, THAP6, THBS1, THBS2, TINAG, TK2, TLE3, TLR3, TMC5, TMCC3, TMEM106B, TMEM121, TMEM130, TMEM151B, TMEM267, TMEM33, TMEM40, TMEM87A, TMPO, TMTC3, TNC, TNFRSF10C, TNK2, TNNT1, TOP1, TOP2A, TOR1AIP2, TOX3, TP53INP1, TPBG, TPR, TRIM45, TRIM55, TRIM9, TSC22D2, TSPAN10, TSPAN13, TUBGCP3, TXNIP, TXNL1, UGGT2, UHMK1, UNC5A, USO1, USP1, VASH2, VAV3, VSTM4, VXN, WASL, WDR59, WDR76, WNK1, WNT2B, XDH, YME1L1, ZBED6, ZBTB20, ZDHHC21, ZFR, ZNF107, ZNF117, ZNF124, ZNF141, ZNF326, ZNF567, ZNF658, ZNF684, ZNF711, ZNF738, ZNF75D, ZNF800, ZP1, ZPLD1, ZWILCH, ZXDC, ZYG11B
Column: ppat.1005878.s003.xlsx-KO_infection_regulated-Gene_Symbol

Paper: PMC5015872
